Paper: PMC9006059
Source: Rummagene, which extracts columns of genes from supplementary tables. Genes are given as human symbols even where the study used another organism, and not in the table's order.

Column: Table2.XLS-TCGA_UVM-Gene_symbol; Table2.XLS-GSE22138-Gene_symbol
Caption: Click here for additional data file
Genes (212): ABHD14B, ABLIM1, ADAMDEC1, ADAP2, AHNAK2, AIF1, AOAH, APOL1, APOL3, APOL6, ARHGAP9, ARHGDIB, AZGP1, B2M, BAMBI, BATF2, BCHE, BEX2, BST2, BTN3A1, BTN3A2, BTN3A3, C1QA, C1QB, C1QC, C1R, C1S, C2, C3AR1, CALHM2, CASP1, CCL4, CCL5, CCR1, CCR5, CD14, CD2, CD27, CD320, CD3D, CD48, CD53, CD74, CD8A, CDKN1A, CELF2, CHAC1, CLEC2B, CLIC2, CNRIP1, COL22A1, CORO1A, CPS1, CRTAP, CSF1R, CSNK2A2, CST7, CTSS, CXCL10, CXCL12, CXCL16, CXCL9, DDX60, DLC1, DOCK10, DRAM1, DTX3L, ECM1, ECSIT, EOMES, EPHX2, EPSTI1, ETV7, EVI2B, FAS, FBL, FBXO17, FBXO6, FCER1G, FDFT1, FERMT3, FKBP11, GAS6, GBP1, GBP2, GBP3, GBP4, GBP5, GIMAP4, GIMAP6, GIMAP7, GMFG, GNAI1, GPR27, GSTO2, GZMA, GZMH, GZMK, HCK, HCLS1, HLA-A, HLA-B, HLA-C, HLA-DMA, HLA-DMB, HLA-DPA1, HLA-DPB1, HLA-DQA1, HLA-DQB1, HLA-DQB2, HLA-DRA, HLA-E, HLA-F, HSD17B8, HTR2B, IDO1, IFI27, IFI35, IFITM1, IGSF6, IL10RA, IL2RB, IMPDH2, IRF1, IRF8, ISG20, ITGAL, ITGB2, ITPR2, JAGN1, KCTD12, KLHDC3, LAP3, LAPTM5, LCK, LCP1, LGALS3, LGMN, LSM2, LY86, LYN, LYRM4, LYZ, MAFB, MAN1C1, ME1, MPEG1, MRPL11, MS4A4A, MS4A6A, MS4A7, MYO1F, NCF2, NCOR2, NFIA, NKG7, NLE1, NLRC5, NOA1, PANK1, PARP12, PARP9, PDE3A, PHLDA1, PLAAT4, PLEK, PPP1R3C, PRF1, PSMB10, PSMB8, PSMB9, PSRC1, PTPN6, PTPRC, RAB31, RAC2, RNASE6, RPL29, RRM2B, SAMD9L, SECTM1, SELL, SH2B3, SIGLEC1, SIGLEC10, SLAMF8, SLC15A3, SLC16A6, SLC25A38, SLC44A3, SLC7A7, STAT1, TAP1, TAP2, TAPBPL, TCIRG1, THG1L, TMEM97, TMSB4X, TNFRSF1B, TRIM22, TSPAN6, TYMP, TYROBP, UBE2L6, UCP2, VMP1, VSIG4, WARS1, WIPI1, ZBED3, ZNF581
